Paper: PMC6077722
Gene lists read by software from the paper's tables and supplementary files (Rummagene). Names were converted to human gene symbols, whatever the organism studied; row order is not kept.

Column: pnas.1722617115.sd10.xlsx-EDT4-Gene
Genes (122): ACADSB, AFG2B, ALDH6A1, AMPD3, ANKRD28, AP2M1, ARV1, BAK1, BRCA1, BST2, C5, CACNA1C, CACNG1, CCDC74A, CD300LF, CENPE, CHIC2, CHRNA1, CMTM3, COLEC10, COMMD1, COPS3, CRK, CTR9, CYP21A2, DAO, DDX10, DIAPH3, DIPK1A, DNAH10, DNAH11, EEF1G, EHMT2, EIF4A3, EIF4G1, ELP2, ENY2, EPB41L4A, EPHB2, ETFBKMT, FAHD2B, FAM177B, GABRA4, GCC2, GID8, GNB1L, GNPAT, GPHB5, GPS2, GRIN1, GTF2A1L, H2BC26, HOOK1, HPGDS, IMMP1L, KANK4, KLRF1, KTI12, KYAT3, LBH, LINGO4, LSM6, METTL2B, MRS2, MUSTN1, NAGPA, NAPB, NDFIP1, PAK2, PCDHB15, PI4K2A, PIGB, PIK3R2, PKIG, PLA2G12A, PLXDC1, POLE2, PPIL4, PPP3R1, PRKAA2, PROSER1, PRPF6, PSG6, QRFP, RAB17, RBM17, REG3A, RETREG3, RNF121, RNF145, SEMA3E, SMIM29, SNX2, SPATA31C2, SPATA6, SPICE1, ST6GALNAC2, STK33, SYNE3, TARBP1, TDP1, TEAD2, TEAD3, TET3, TM2D2, TM4SF1, TMEM114, TMEM233, TYW2, UBE2A, UBE2S, UPRT, VEZT, VKORC1, VPS53, WASF2, WLS, XPO4, XPO7, XRRA1, ZDHHC4, ZIM3

Column: pnas.1722617115.sd07.xlsx-CSK_suppressed_signature_genes-Gene
Genes (288): ABCC4, ACER3, ADAMTS6, ADAR, ADAT2, AKAP12, ANLN, ANP32E, AP1S3, ARHGAP11A, ARL4C, ARMCX4, ARSB, ASPM, ATAD2, AURKA, B4GALT6, BMAL2, BMPR1B, BORA, BRCA1, BUB1, BUB1B, C2orf69, C5orf34, CA12, CADPS2, CBFB, CCNA2, CCNB1, CCNB2, CCT5, CDC6, CDCA2, CDCA3, CDK1, CENPE, CENPF, CENPI, CENPU, CEP55, CHN1, CHRNA5, CIP2A, CIT, CKAP2L, CLCN5, CLSPN, CNTNAP2, COL27A1, CPSF2, CXADR, DBF4, DDIAS, DDX21, DDX60, DDX60L, DENND5B, DEPDC1, DEPDC1B, DIAPH3, DLGAP5, DNMT1, DOCK10, DSCC1, DTX3L, DUSP4, DUSP6, E2F8, ECT2, EFNA5, EHF, EIF2AK2, ELOVL7, ENC1, ERCC6L, ESCO2, ESRRG, ETV5, EXO1, FANCB, FANCD2, FARSB, FERMT2, FGD6, FKBP5, FLVCR1, FNIP2, FOXM1, FRY, GALNT7, GAS2L3, GCLC, GCNT2, GDPD1, GFM1, GFOD1, GINS1, GMNN, GNAI1, GNB3, GPATCH4, GTSE1, HASPIN, HELLS, HERC5, HERC6, HJURP, HMGB1, HMGB2, HMGCS1, HMMR, HOXC8, HSP90AA1, HSPH1, IFI44, IFI44L, IFIH1, IFIT2, IFIT3, IFIT5, ITGB8, KANK1, KCNMA1, KIF11, KIF14, KIF15, KIF18A, KIF18B, KIF20A, KIF20B, KIF23, KIF24, KIF4A, KMT5A, KNL1, KNSTRN, KPNA2, LBR, LCTL, LIMCH1, LMNB1, LRP12, LRR1, LYAR, MARK1, MBNL3, MCM10, MCM4, MCM6, MCM8, MCMBP, MED12L, MELK, MFSD2A, MKI67, MOCOS, MTHFD1, NCAPD3, NCAPG, NCAPG2, NCAPH, NDC1, NDC80, NEIL3, NEK2, NFIA, NMU, NOLC1, NPL, NT5C2, NUCLEOLIN, NUF2, NUP205, NUSAP1, OAS2, OAS3, ONECUT2, ORC1, ORC6, OSBPL6, PARP14, PARP9, PBK, PCLAF, PDE4D, PIF1, PKD1L1, PLK4, PLSCR1, PNPT1, POLA1, POLE2, POLQ, PPARGC1B, PPAT, PRC1, PRDM5, PRIMA1, PRKDC, PRR11, PSMD1, PTCHD1, PTGS2, PUS7, PYGO1, RACGAP1, RAD51AP1, RAI14, RAPGEF5, RBBP8, RFC3, RIGI, RRP1B, RSAD2, RTKN2, RUMY4, SACK1D, SAMD9, SAMHD1, SASS6, SCD, SCLT1, SCML2, SEMA6D, SERPINB5, SERPINE2, SERTAD2, SGO1, SGO2, SH3PXD2A, SHCBP1, SKA1, SKA2, SKA3, SLC16A1, SLC16A10, SLC18B1, SLC25A13, SLC35G1, SLC39A14, SMARCA1, SMC4, SOWAHC, SP110, SPAG5, SPDL1, SPRED2, SPRY4, SRPK1, STARD4, STAT1, STIL, STON2, STRIP2, SUV39H2, TAF1A, TENT5C, TGFBR3, THBS1, TIAM1, TICRR, TIPIN, TLDC2, TMC7, TMPO, TNIK, TOP2A, TP63, TPX2, TRIM2, TRIM22, TRIM59, TRIP13, TTC13, TTF2, TTK, UBASH3B, UBE2C, UTP20, WDR72, WDR76, XAF1, ZBTB2, ZNF365, ZNF367, ZNF695, ZWILCH

Column: pnas.1722617115.sd09.xlsx-specific_ess_CSK-Genes
Genes (789): ABCB5, ABCF3, ABCG2, ABITRAM, ABRACL, ACAD8, ACCSL, ACER3, ACOXL, ADAM10, ADAM28, ADAMTS18, ADCYAP1R1, ADGRL4, ADK, AEBP2, AFF2, AFMID, AGFG1, AHR, AHSG, AKAP7, AKAP9, AKR1C3, AKT1, ALDH6A1, ALDH7A1, ALKBH3, ALPK2, AMOT, AMPD3, ANGPTL3, ANKHD1, ANKRD13A, ANKRD28, ANKRD40, ANO10, ANO5, AP4E1, APLNR, APOBEC1, APOBEC3A, APOH, APPBP2, ARF5, ARFIP2, ARHGAP10, ARHGAP26, ARHGDIA, ARHGEF12, ARL14, ARMC1, ARNT, ARRDC1, ARV1, ATAD2, ATAD3C, ATF6, ATF7IP, ATP11B, ATP11C, ATP1A4, ATP1B4, ATP5MC1, ATP6V0A1, ATP8B1, ATXN1L, AURKC, AVL9, AXDND1, BAG5, BAZ2B, BBS2, BBS5, BCL2L11, BICC1, BKGD, BMPR1B, BPIFA3, BTN3A2, C12orf75, C1QC, C1orf185, C1orf21, C1orf50, C2orf78, C5, C9orf43, CA11, CACNG1, CACUL1, CAMK1, CAMK2A, CAPN2, CAPN3, CARHSP1, CARMIL3, CASP5, CASP6, CASQ1, CAST, CATSPER2, CC2D2B, CCDC169, CCDC172, CCDC30, CCDC6, CCDC7, CCDC83, CCDC90B, CCR4, CD300LF, CD3D, CD80, CDC14A, CDH19, CDK11A, CELF3, CEP112, CEP126, CEP128, CEP290, CEP41, CEP78, CETN2, CFAP68, CFI, CFTR, CHD2, CHEK2, CHIA, CHIC2, CHMP4C, CHN1, CHRNA1, CHRNB3, CKAP2L, CLEC1A, CLMP, CLOCK, CLPX, CMTM3, CMTM6, CMYA5, CNGB1, CNTN6, CNTRL, COL11A1, COL25A1, COLEC10, COMMD1, COX19, CPEB2, CPN2, CRYGS, CRYZ, CSNK2A2, CSTPP1, CTDSPL, CTSE, CTSH, CTSO, CUL5, CXCL10, CXorf58, CYLD, CYP24A1, CYP2J2, CYRIA, CYTH3, DAAM2, DAO, DCAF17, DCK, DCP1B, DCPH1, DDHD2, DDX60, DENND2B, DENND4C, DENND5B, DGKE, DGKH, DHRS7C, DHX29, DISC1, DLAT, DLG1, DLG2, DNAAF1, DPM2, DQX1, DRAM2, DRC4, DSE, DSPP, DYDC1, DYNLT2, DZANK1, EAF2, EEF1AKMT1, EFCAB7, EFR3B, EGFLAM, EGR2, ELAVL4, ELMO1, ELMOD3, ELOVL3, ELOVL4, ENTPD7, EPB41L3, EPB41L4A, EPC1, EPHB2, EPYC, ERBB2, ERBIN, ERGIC2, ERI2, ERLEC1, ERMAP, ERN2, ESCO1, ESR1, ETFA, ETFBKMT, ETV5, EVI5, EXD2, FABP12, FAM20C, FAM216B, FANCL, FAP, FBXL2, FBXO16, FBXO3, FBXO36, FBXO4, FBXO7, FBXO8, FBXW12, FCHSD2, FETUB, FGB, FGD6, FGF1, FGF8, FHIP2A, FIBP, FLG, FMO1, FNDC3B, FOXF2, FSD2, FTO, FUZ, FXYD2, FYRD1, FYTTD1, GAB1, GABRA2, GABRA4, GARIN2, GAS2, GAS2L2, GATA3, GATAD1, GBE1, GCC2, GCNT4, GDPD1, GEN1, GFRA3, GIPC2, GLG1, GLT8D2, GMFB, GMNC, GNB4, GNPAT, GNPNAT1, GOLGA4, GOLPH3L, GOLT1A, GPR107, GPR160, GPRC5B, GRHL2, GRIA1, GRIA4, GRIK1, GRIN1, GRSF1, GTF2A1L, GXYLT1, H2AC12, H2BC26, HADHB, HCN1, HECW2, HERC6, HGF, HHATL, HHEX, HIVEP1, HMGA2, HMMR, HNRNPUL2, HOGA1, HOOK1, HORMAD2, HRG, HRH2, HSF2, HSPA4, HTR3D, HYDIN, IAPP, IBTK, ICA1L, IDE, IDO1, IFI16, IFI27, IFI27L1, IFT43, IFT52, IFT74, IGSF10, IGSF6, IL13RA1, IL17RD, IL18R1, IL21, IL33R, IL36R, IL6, INA, INSL3, INTS12, IQUB, IRF2, IRX2, IRX5, IST1, ITFG1, ITLN2, ITPRID1, IVNS1ABP, JAK2, KANSL1L, KBTBD4, KCNH5, KCNT2, KCTD3, KDM5B, KDM6A, KIAA1143, KIF27, KLHL8, KLRF1, KRT20, KTN1, KYAT3, LACC1, LAMA2, LAMB3, LBP, LCLAT1, LCN15, LEPROT, LGR5, LIMS1, LIPI, LMLN, LRCH3, LRRC1, LRRC42, LRRC59, LRRD1, LRRK2, LUZP2, LY6G5B, LYPD6B, MAGED2, MAGIX, MAMDC4, MANSC4, MAPK8, MAPKAPK5, MASP1, MCHR2, MCM8, MCOLN2, MCOLN3, MELTF, METAP1D, METTL6, MFN1, MIA2, MICU1, MID2, MINPP1, MLLT11, MMADHC, MMP1, MMP8, MPZ, MRPS9, MRS2, MS4A10, MS4A6A, MSH3, MSH4, MTF2, MTM1, MTMR2, MTRF1, MUC15, MYH1, NAF1, NAGPA, NCOA1, NCR2, NDFIP1, NDUFA6, NDUFV2, NEBL, NEK5, NEK7, NEO1, NFAM1, NLRP9, NME7, NME8, NOA1, NOL4, NOSTRIN, NPAS2, NPC1, NPHP3, NPPC, NRDC, NTAQ1, NUDT12, NUDT13, NUDT14, NUMB, NUP58, NUSAP1, OAS1, ODC1, OGN, OPALIN, ORAI1, OSTN, OXNAD1, PADI2, PAH, PAK1, PAK2, PALM2AKAP2, PALMD, PAM, PAN2, PAN3, PANK2, PCDH18, PCOLCE2, PDE10A, PDE8A, PDZD9, PDZRN3, PFKFB2, PHACTR4, PHF20L1, PI4K2A, PIBF1, PIGF, PIK3C2A, PIK3R1, PJA2, PKD1, PKHD1L1, PLBD1, PLCB4, PLCZ1, PLD1, PLD5, PLEKHD1, PLEKHG4, PLPP5, PLS3, PLXDC1, PNMA8A, POC5, POLB, POLN, POU1F1, POU2F1, PP2D1, PPIB, PPIL6, PPP1R14C, PPP1R36, PPP2R1B, PPP2R5A, PPP2R5B, PRDX6, PRELID2, PRICKLE2, PRKAA2, PRKAG1, PROCA1, PRRX2, PRSS16, PTBP2, PTH, PTPN21, PTPRZ1, PUS10, PXDC1, PXDNL, PYGO1, PYROXD2, R3HDM1, RAB21, RAB32, RAB3GAP2, RAB5B, RABGAP1L, RAD21L1, RAD9B, RAG2, RALGAPA2, RALGPS1, RALGPS2, RANBP10, RAP1GDS1, RASSF3, RASSF6, RBAK, RBL2, RBM20, RBM45, RBMS1, RBMS3, RDX, RECQL, REEP3, REG3A, REP15, RGS7, RGS8, RGSL1, RIPK2, RNF121, RNF125, RNF128, RNF130, RNF145, RO60, RPE65, RPS6KA2, RRH, RSRC2, RXFP1, SACK1A, SAMD7, SAMD9L, SARDH, SCD5, SCG3, SCIN, SCLT1, SCN9A, SCNN1G, SEC22A, SEC61A2, SEMA3D, SEMA3E, SEMA6A, SERPINB13, SERPINB7, SFXN2, SGIP1, SH2B3, SHC3, SHF, SHOC1, SIT1, SLC15A4, SLC16A4, SLC16A7, SLC22A2, SLC22A25, SLC25A12, SLC25A13, SLC25A16, SLC25A21, SLC26A2, SLC27A2, SLC2A2, SLC30A5, SLC30A7, SLC31A2, SLC35B4, SLC35D4, SLC35G2, SLC38A1, SLC3A2, SLC41A2, SLC52A3, SLC5A4, SLC60A2, SLC6A3, SLC7A13, SLC8A1, SLC9A8, SLCO1B1, SLIRP, SLITRK3, SNRK, SNX10, SNX16, SNX2, SNX24, SOAT1, SOAT2, SPACDR, SPAG1, SPATA22, SPATA6, SPDEF, SSX2IP, ST6GALNAC2, STAM, STARD9, STEEP1, STK33, STOM, STX3, STX6, STXBP5L, SUFU, SUGP2, SULT1B1, SUMO3, SUN3, SWT1, SYCE1L, SYCP1, SYNC, SYNE3, SYNJ2BP, SYPL1, SYT14, TAFA2, TAPT1, TARBP1, TAS2R14, TBC1D12, TBC1D5, TBX19, TBX6, TBXA2R, TC2N, TCEANC, TCF4, TCTN3, TDP1, TDRD10, TDRD5, TEAD2, TEDDM1, TERF1, TET3, THAP2, THBS1, THBS3, TIGD2, TIGD6, TLCD5, TLE1, TLL2, TM2D3, TM4SF1, TMCO5A, TMEM106B, TMEM108, TMEM116, TMEM14B, TMEM184C, TMEM233, TMEM248, TMEM64, TMEM87A, TMEM87B, TMTC1, TMX3, TMX4, TNFAIP3, TNIP3, TOM1L1, TOMM20L, TOR2A, TP53TG5, TPM3, TRAF5, TRIM36, TRIM69, TRIP11, TRMT11, TRPC4AP, TRPC6, TRUB1, TSC22D2, TSPAN6, TTBK2, TTC13, TTC3, TTC32, TUT4, UBAP2L, UBE2B, UBE2E2, UBL7, UBQLN1, UBR7, UBXN1, UBXN7, UGP2, ULBP3, UNC79, UPRT, USP53, USP6NL, UTS2, VKORC1, VPS13B, VPS26B, VPS33B, VPS37B, VPS50, VRK2, VTI1B, VWA3A, VWA5A, WDR31, WLS, XKRX, XPNPEP3, XPO4, XRRA1, XYLB, YWHAH, YWHAQ, ZC3H14, ZC3HAV1, ZDHHC4, ZDHHC5, ZHX3, ZIM3, ZMYM2, ZMYND15, ZNF165, ZNF175, ZNF20, ZNF200, ZNF214, ZNF224, ZNF225, ZNF229, ZNF292, ZNF311, ZNF326, ZNF415, ZNF451, ZNF461, ZNF471, ZNF510, ZNF566, ZNF607, ZNF639, ZNF713, ZNF776, ZSWIM2

Column: pnas.1722617115.sd03.xlsx-BC_specific_essential-Gene
Genes (187): AKT1, ANP32E, APRT, ARGLU1, ARID5A, ARL8A, ATP5ME, ATXN1L, BAP1, BCAS1, BCAS3, BNIPL, BOP1, BRAT1, BRIP1, C1orf56, CABIN1, CAD, CD79B, CDC25B, CDK2AP2, CEP85, CHMP1A, CHP1, CNIH2, COQ4, COX17, COX6B1, CPSF4, CPSF6, CRKL, CS, CWC25, CYP24A1, DCPS, DET1, DLD, DOK5, DPP3, DRAP1, EIF3H, EPX, ESR1, EVPL, FEM1B, FLG2, FOXA1, FOXM1, FOXRED1, GABPB2, GATA3, GRHL2, GRSF1, H3-3B, HECTD1, HMGN2, HSPA14, IGSF3, IPO7, IRX5, IST1, KAT7, KATNB1, KCNRG, KDM6A, KDSR, LIPT1, LPO, LRRC8A, MDM2, MED1, MED19, MED22, METTL17, METTL2A, MFN2, MPO, MRPL17, MRPL23, MRPL27, MRPL3, MRPL33, MRPL34, MRPL44, MRPL54, MRPL9, MRPS10, MRPS12, MRPS22, MRPS23, MRPS31, MTFMT, NCOA3, NDUFA1, NDUFA2, NDUFA6, NDUFAF3, NDUFAF5, NDUFAF8, NDUFB8, NDUFB9, NDUFS2, NDUFS8, NDUFV2, NSUN4, NUP35, NUP58, OGA, PARD6B, PCSK7, PDCL3, PDE4DIP, PET117, PHC3, PHF12, PIAS3, PKD1, PPAT, PPM1D, PPP1R15B, PRDM12, PREX1, PROCA1, RAB25, RBM42, REV3L, RFX5, RNF19A, RNF20, RPAIN, RPS19BP1, RPUSD4, RRP36, SAP130, SASS6, SDHD, SETD1A, SKA3, SLC25A19, SLC25A24, SLC25A3, SLC29A4, SLC3A2, SMARCB1, SMARCD1, SNRNP40, SOAT2, SPDEF, SREK1, STIL, STX4, TAF2, TAMALIN, TEN1, TFAP2C, THBS3, THEM4, THOC1, TIMMDC1, TLCD1, TMA7, TMEM94, TNPO2, TOP1MT, TRIP13, TRPS1, TUBA1B, TUFM, UBE2C, UFM1, UMPS, UQCR10, UQCRFS1, USP7, UXS1, VPS4A, WASF2, WDR24, WDR25, WDR59, YME1L1, ZNF217, ZNF415, ZNF573, ZNF665, ZNHIT2, ZRSR2

Column: pnas.1722617115.sd02.xlsx-e2_veh_gene-Unnamed_0
Genes (1013): A4GALT, AAK1, AASDHPPT, ABCB7, ACBD6, ACSM4, ACTB, ACTG2, ACTR6, AEN, AFG2A, AHCY, AIRIM, AK6, AKT1, ALDOA, ALG14, ALG2, ANAPC4, ANAPC5, ANKRD33, ANKRD35, ANKRD40, ANP32E, ARFRP1, ARGLU1, ARHGDIA, ARHGEF12, ARID5A, ARL14, ARL14EP, ARL2, ARL8A, ARMC5, ARMC7, ARRDC4, ART5, ASH2L, ATL1, ATP13A1, ATP5F1A, ATP5F1B, ATP5PB, ATP5PF, ATP5PO, ATP6AP1, ATP6V0B, ATP6V0C, ATP6V0D1, ATP6V1G1, ATP6V1H, ATP8B3, ATXN1L, AURKA, AURKAIP1, AZIN1, B9D2, BARD1, BCAR3, BCAS2, BCL2L1, BCLAF1, BDP1, BICDL2, BIRC5, BNIPL, BOLA2B, BOP1, BRF1, BTG2, BUD31, C11orf58, C18orf21, C19orf53, C1QTNF9B, CABIN1, CACNB3, CACNG1, CACNG3, CAD, CAPN2, CAPZB, CARS2, CBX4, CCAR1, CCDC74A, CCNA2, CCT2, CCT4, CCT8, CD79B, CDC16, CDC20, CDC23, CDC45, CDC7, CDCA8, CDK11B, CDK2AP2, CDK5RAP3, CENATAC, CENPM, CENPN, CEP192, CEP85, CFAP20, CFAP298, CFAP46, CHIT1, CHMP2A, CHMP4A, CHMP6, CHORDC1, CHP1, CHST12, CIAO1, CIAO2B, CIBAR1, CLEC17A, CLN6, CMPK1, CNIH2, CNNM3, CNOT3, COA3, COA7, COASY, COPA, COPE, COPZ1, COQ2, CORO1A, CORO7, COX17, COX6B1, CPM, CPSF4, CPSF6, CRCP, CRKL, CS, CSMD3, CSTF1, CSTF2, CSTF3, CTDP1, CTDSPL, CWC15, CWC25, DAP3, DARS1, DBNDD1, DCPS, DCTN5, DDAH2, DDX10, DDX18, DDX20, DDX27, DDX42, DGCR6, DHDDS, DHX15, DHX33, DHX36, DMAP1, DNAH3, DNAI3, DNAJA3, DNAJC8, DNM2, DOT1L, DPP3, DPY30, DRAP1, DSTYK, DUS1L, DUSP4, DUT, DYNLRB1, ECD, EEF1B2, EEF2, EFHD1, EFNA3, EHBP1L1, EIF1, EIF1AD, EIF1AX, EIF2B2, EIF2B3, EIF2B4, EIF2B5, EIF2S3, EIF3B, EIF3D, EIF3E, EIF3F, EIF3G, EIF3H, EIF3I, EIF3K, EIF5AL1, EIF6, ELOC, ELOF1, ELP3, ELP5, ELP6, EMC4, EPOR, EPX, ERAL1, ERCC3, ERH, ERMP1, ESR1, EXOSC10, EXOSC6, FAM156A, FAM86B2, FARSA, FARSB, FBL, FCF1, FDPS, FDX2, FEM1B, FERMT2, FKBP1A, FKBPL, FLG2, FMO5, FNDC3B, FNTB, FOXA1, FOXD4L4, FOXM1, FSBP, FTSJ3, FUCA1, FUS, GABPB2, GALR2, GAPDH, GATA3, GDI2, GEMIN5, GET4, GFER, GFPT1, GGTLC2, GINS1, GINS2, GINS3, GINS4, GJD3, GMPPB, GNB1L, GNB4, GOLGA6A, GOLGA6L1, GOLGA6L10, GOLGA6L4, GOLGA8O, GOSR2, GPATCH2, GPHRA, GPN2, GPN3, GPR61, GRHL2, GRHPR, GRPEL1, GSDMD, GSTM2, GTF2H2C, GUCA1B, GUCD1, GUK1, H1-8, H2AC13, H2AC19, H2BC21, H3-3A, H3-3B, H3C13, H3C14, H3C8, H4C11, H4C15, HARS1, HAUS1, HAUS3, HAUS4, HAUS7, HEATR1, HECTD1, HID1, HINFP, HJURP, HMBS, HMCN1, HMGB1, HMGCS1, HNRNPA1, HNRNPL, HNRNPU, HOGA1, HOXA5, HOXB6, HSD17B10, HSF5, HSPE1, HUS1, HYOU1, IARS2, IDI1, IGBP1, IGHMBP2, IGSF22, IGSF3, IL12RB1, IMMT, IMP4, INO80C, INO80E, INTS15, INTS2, IPO5, ISCA2, IST1, JPH2, JTB, KANSL2, KAT6B, KATNB1, KBTBD3, KCNC2, KCNN3, KCNRG, KCNS2, KCTD1, KCTD6, KDM6B, KDSR, KIAA1586, KIF11, KIF23, KIF4A, KLHL12, KLHL20, KMT2A, KMT2D, KPNB1, KRT33B, KRTCAP2, KTI12, LAMP3, LARS2, LHX4, LIN7B, LINGO4, LMBR1L, LONP1, LOXHD1, LPCAT3, LPO, LRP8, LRRC8A, LSM11, LSM2, LSM7, LTB, LTC4S, MAD2L1, MAP3K3, MAP4, MARS2, MAT2A, MATCAP2, MAZ, MBTPS1, MC1R, MCM5, MCM6, MCM7, MDM2, MDN1, MED1, MED11, MED14, MED22, MED7, MED8, MED9, MEN1, METTL1, METTL14, METTL2A, METTL2B, MGAT2, MGRN1, MICAL3, MIF4GD, MLLT11, MLST8, MLYCD, MMD, MOB4, MPLKIP, MPO, MRGBP, MRPL13, MRPL18, MRPL27, MRPL3, MRPL33, MRPL34, MRPL36, MRPL38, MRPL39, MRPL4, MRPL44, MRPL45, MRPL48, MRPL51, MRPL52, MRPL53, MRPL54, MRPL57, MRPL9, MRPS10, MRPS12, MRPS14, MRPS16, MRPS21, MRPS22, MRPS23, MRPS35, MSTO1, MTF1, MTG2, MTM1, MTOR, MUC5B, MYC, NAA10, NAA38, NAA50, NAE1, NARS1, NARS2, NAXE, NBPF1, NBPF9, NCAPG, NCAPG2, NDC1, NDOR1, NDUFA13, NDUFA2, NDUFA6, NDUFAF3, NDUFAF5, NDUFAF8, NDUFB10, NDUFB9, NDUFC1, NDUFS2, NDUFS8, NELFB, NFE2L1, NFE2L2, NFS1, NFYB, NHLRC2, NIFK, NIP7, NKAP, NLE1, NLRP9, NME2, NOC4L, NOL9, NOP10, NOP14, NOP16, NPEPL1, NPL, NPY4R, NR1I2, NRBP1, NRDC, NUDT17, NUDT2, NUDT21, NUP153, NUP54, NUP93, NUS1, NUTF2, NUTM2A, OGA, OGFR, OR1J2, OR5M1, OR8J3, OR8K5, ORAI3, ORC6, OSGEP, OST4, OTUD6B, P2RY6, PABPN1, PAK1IP1, PAQR6, PAQR7, PARD6B, PARP10, PCBP2, PCF11, PCGF1, PCNA, PCSK7, PCTP, PCYT1A, PDCD2, PDCD4, PDCL3, PDE4DIP, PECAM1, PES1, PFAS, PFN1, PGAM1, PGBD2, PGLYRP2, PGM3, PGPEP1, PHAX, PHB1, PHB2, PHC3, PHF12, PIAS3, PIGN, PKD1, PKD1L3, PLA2G10, PLA2G12A, PLK1, PMVK, POLE2, POLG, POLR1B, POLR1H, POLR2D, POLR2I, POLR2K, POLR2L, POLR3A, POLR3B, POLR3C, POLR3H, POLR3K, POLRMT, POM121C, POP1, POP5, POP7, PPIAL4F, PPM1D, PPP1CA, PPP1CB, PPP1R15B, PPP1R3B, PPP2CA, PPP4C, PPP6R2, PQBP1, PRAMEF13, PRAMEF5, PRDM11, PRDM12, PREX1, PRIM1, PRIMA1, PRM3, PRMT1, PROCA1, PRPF18, PRPF3, PRPF38B, PRPF39, PRR13, PRSS21, PSG3, PSMA5, PSMA6, PSMB1, PSMB11, PSMB2, PSMB3, PSMB5, PSMB7, PSMC1, PSMC2, PSMC5, PSMD1, PSMD14, PSMD4, PSMD8, PSMF1, PSMG3, PSMG4, PTGES3L-AARSD1, PTPA, PTPMT1, PTPN11, PTPN23, PTPRB, PUF60, PWP2, PYCR2, PYURF, RAB1B, RAB25, RAB39A, RAB6C, RABL2B, RAC3, RACGAP1, RACK1, RAD21, RAET1L, RAN, RANBP1, RANGAP1, RAP2B, RAPGEF1, RBBP7, RBM14, RBM14-RBM4, RBM39, RBM42, RBX1, RCCD1, REST, RETREG3, REV3L, RFC3, RFC5, RFK, RFX5, RGR, RGS9BP, RHOF, RIF1, RING1, RIOK1, RMI1, RMP64, RNF113A, RNF130, RNF166, RNF19A, RNF223, RNF4, RNPS1, ROMO1, RPA2, RPA3, RPAIN, RPF2, RPL10, RPL11, RPL12, RPL13, RPL13A, RPL15, RPL17, RPL18, RPL18A, RPL19, RPL21, RPL23, RPL23A, RPL24, RPL27A, RPL3, RPL30, RPL32, RPL34, RPL35A, RPL36, RPL37, RPL37A, RPL38, RPL41, RPL5, RPL7A, RPL9, RPLP0, RPLP1, RPLP2, RPN2, RPP14, RPP38, RPS10-NUDT3, RPS12, RPS13, RPS14, RPS15A, RPS16, RPS17, RPS18, RPS19, RPS19BP1, RPS21, RPS24, RPS25, RPS26, RPS27, RPS28, RPS3, RPS3A, RPS4X, RPS5, RPS8, RPTOR, RRM2, RRP1, RRP15, RRP36, RRP9, RSAD1, RSL24D1, RSPH10B, RXFP3, RXFP4, SACM1L, SAE1, SAFB, SALL2, SAP130, SARS2, SART3, SBNO1, SC5D, SCAP, SCD, SCRN2, SCUBE3, SDAD1, SDHD, SEC61A1, SEC61G, SEH1L, SEMA6C, SEPHS1, SETD1A, SF1, SF3B1, SF3B4, SF3B5, SFPQ, SFSWAP, SFT2D3, SHLD2, SHQ1, SKA2, SKIC8, SLC11A2, SLC25A19, SLC25A22, SLC25A24, SLC25A26, SLC25A3, SLC26A9, SLC27A1, SLC27A2, SLC29A4, SLC3A2, SLC52A3, SLC66A2, SLC6A18, SLC7A14, SLC7A6OS, SMARCB1, SMARCC1, SMARCC2, SMC1A, SMC2, SMC5, SMCHD1, SMIM5, SMNDC1, SMU1, SNAPC2, SNAPC3, SNRNP25, SNRNP40, SNRPB, SNRPD1, SNRPD3, SNRPE, SNRPF, SNRPG, SNU13, SNUPN, SNX22, SOAT2, SOD1, SOD2, SORCS2, SOSTDC1, SOX14, SOX17, SPC24, SPC25, SPDEF, SPI1, SPINK1, SPIRE1, SPNS1, SPOUT1, SRA1, SREK1, SRGAP3, SRP68, SRP72, SRP9, SRSF2, SRSF3, SRSF7, SS18L2, SSU72, STIL, STUB1, STX4, STYX, SUDS3, SULT1A4, SUMO2, SUPT16H, SUPT6H, SUPV3L1, SYCP1, SYMPK, SYS1, TADA2A, TAF12, TAF13, TAF2, TAF5L, TAF8, TARDBP, TBC1D24, TBCA, TBCC, TBPL2, TBX1, TBX4, TCAF1, TCFL5, TCP1, TECR, TEDC1, TEFM, TEN1, TEX19, TFAM, TFAP2C, TFIP11, TGFB2, THAP1, THBD, THBS3, THOC1, THOC3, THOC7, TIMM8A, TIMMDC1, TLCD1, TMA7, TMED10, TMED2, TMEM14B, TMEM177, TMEM208, TMEM230, TMEM238, TMEM64, TMEM94, TMX2, TNFAIP8L2-SCNM1, TNFRSF12A, TNPO2, TOMM22, TOP1MT, TOP2A, TOP3B, TP53RK, TPI1, TRAPPC1, TRAPPC4, TRAPPC8, TRIM28, TRIP11, TRMT112, TRPS1, TSEN54, TSPAN15, TSR1, TSR2, TTC9B, TTF1, TTYH2, TTYH3, TUBA1B, TUBB, TUBB1, TUBB3, TUBB4B, TUBB8, TUBG1, TUBGCP3, TUBGCP4, TUBGCP6, TUFM, TXN, TXNL4A, U2AF2, UBA3, UBE2G2, UBE2I, UBE2M, UBL5, UFD1, UGT2B10, UMPS, UPF1, UPP2, UQCRC1, UQCRFS1, URB1, URGCP-MRPS24, UROD, USE1, USF2, USH2A, USP17L15, USP7, UTP18, UTP20, UXS1, UXT, VCAN, VCP, VCPIP1, VCPKMT, VMA12, VMA22, VPS25, VPS28, VPS4A, VPS72, VTN, VWA7, WASF2, WASHC1, WBP4, WDHD1, WDR1, WDR24, WDR43, WDR47, WDR74, WDR82, WDR93, WFDC5, WNT11, XPNPEP3, YARS1, YARS2, YBEY, YBX1, YKT6, ZBTB24, ZEB2, ZG16, ZMYND11, ZNF133, ZNF207, ZNF253, ZNF317, ZNF415, ZNF443, ZNF492, ZNF573, ZNF595, ZNF618, ZNF665, ZNF696, ZNF729, ZNF831, ZNG1B, ZNHIT2, ZNHIT6, ZP1, ZW10
